Source: Rummagene, which extracts columns of genes from supplementary tables. Genes are given as human symbols even where the study used another organism, and not in the table's order.

Genes (83): ASH1L PARD6B IGSF5 JAM2 CGN CLDN18 CSNK2B PATJ PRKCZ CLDN15 OCLN ACTN4 MAGI1 TIAM1 CLDN2 CLDN10 CTNNA2 SPTAN1 SYMPK MPDZ CLDN7 CLDN4 LLGL1 PRKCI ICAM1 CDK4 CSNK2A2 CRB1 CLDN5 TJP2 EPB41 TJP3 CTNNA1 CLDN16 ILK F11R CLDN12 YBX3 PTEN SPTB CLDN1 ARHGEF2 MARK2 RAC1 ICAM2 CLDN3 PARD6A CD99 CLDN17 TJAP1 PECAM1 MAGI2 PALS1 GNAI1 ESAM CLDN9 CTNNA3 LLGL2 CLDN8 RHOA CRB3 AMOTL1 ACTN3 CSNK2A1 CTNNB1 VAPA ACTN1 HCLS1 TJP1 MAP3K20 CTTN PARD3 CASK CLDN6 CDC42 CLDN19 SMURF1 SPTA1 JAM3 CLDN11 ACTN2 AFDN CLDN14
Column: FBA2-3-897-s001.docx-1-Gene_Symbol
Caption: sequence were designed using the CRISPR Design Tool (http://crispr.mit.edu/) to minimize off‐target effects (Table **S1**)  Table S1‐S2  Click here for additional data file

Paper: PMC8565198
